Paper: PMC10839966
Source: Rummagene, which extracts columns of genes from supplementary tables. Genes are given as human symbols even where the study used another organism, and not in the table's order.

Column: mmc1.pdf-10-Enzyme
Genes (7): NUDT22 ITPA NUDT1 NUDT12 NUDT5 DUT NUDT15
